Paper: PMC11286765 (part 3 of 8)
Gene lists read by software from the paper's tables and supplementary files (Rummagene). Names were converted to human gene symbols, whatever the organism studied; row order is not kept.

Column: 41598_2024_68109_MOESM2_ESM.xlsx-All_Cells-Unnamed_39
Genes (198): GGT1, RPL28, MT-ND4, MT-CO3, CLDN10, TMSB10, FXYD3, DYNC2H1, ATP1B1, TIMP1, SERPINB1, RBM3, ATP1A1, CTSC, PLAT, GSTP1, S100A10, GSTK1, ENC1, RRAS, LY6E, IFI6, PGGHG, TMED10, ERBIN, MT-ATP6, CD151, TESC, TMC4, GUK1, IFI27, FKBP2, SCOC, MUC1, CLTC, CAMK2N1, CTSE, LMNA, CPLANE1, S100A14, H3-3A, MMP7, ATP5MJ, CETN2, ADAM28, ERO1A, RNF128, TRIM47, ABHD2, LDLR, PRDX1, PTPRF, WFDC2, LAPTM4A, CSDE1, PTMA, TYMP, B2M, TSPAN1, LGALS4, CEACAM6, HINT1, GAPDH, MEIS2, PLEKHA5, CTTN, SQLE, ANXA4, CADPS2, CAPZA2, MAL2, ELOB, CXCL5, SPTBN1, RNH1, C6orf141, GPX1, S100A6, AQP5, SMIM22, TXN, JAK1, BHLHE41, ANXA2, MT-ND3, IL32, VMP1, ACTG1, EPCAM, TLE5, DHCR24, SERPINB3, TSPO, HBB, CD74, HNRNPA2B1, EZR, TMEM238, ITGB6, HBA1, MSMO1, FDFT1, SLC40A1, MT-CO1, B4GALT5, OCIAD2, PMEPA1, SDC1, CHMP2A, SF3B6, RACK1, ITGA6, HMGB2, ITM2B, RPS11, PDZK1IP1, LDHA, PIGR, SERPINA1, HBA2, S100P, TM4SF4, KLK10, APLP2, TFF2, VILL, CST3, MT-CO2, SYT8, TPM1, CLU, KRT19, KCNE3, CYP3A5, IDH1, MT-ND1, DEFB1, DSTN, ITGB1, PPA1, KDELR2, SEC11A, MARCKSL1, LLGL2, TMEM54, C12orf75, CD59, PKM, IFITM3, SERF2, MT-ND6, CD9, NPDC1, PANK3, SLC44A4, NOXO1, SCD, MT-ND5, ITGA3, MSLN, TCN1, ANXA5, ITGB4, MT-ND2, KRT23, DBI, TSPAN8, POLD4, COXFA4L3, ITPRID2, PLEC, CYSTM1, C3, TOB1, ID1, GPRC5A, RPS5, KLK11, ARL14, SLPI, ACTB, PYCARD, PERP, CTNNB1, RPL13A, KRT18, ELF3, PYGB, TMEM50A, NR2F2, SEPTIN9, STEAP2, KRT7, VAMP8, AGR2, KRT8, S100A11, LGALS3BP

Column: 41598_2024_68109_MOESM2_ESM.xlsx-All_Cells-Unnamed_40
Genes (195): CPB1, HCST, PLTP, CD8B, MYOC, GZMH, PRSS2, CXCR4, CMC1, EEF1A1, MT-CYB, COL6A2, CD69, MSC, RPL6, RPS27, IGFBP7, LGALS3, RPS12, ACTG1, MT-ND4, RPS24, CA11, NKG7, SNRPN, PFN1, RPS4X, FCGR3A, RPS18, RPL26, CD24, PAM, HCK, PRSS1, TUBA1B, LTBP3, PLA2G1B, PRF1, RPS28, CCM2, CCL5, ATP5MG, EEF1G, ANXA4, RPS15A, MYOM2, UQCR11, CD99, RPL32, TFF3, CPA1, ATP5MC2, PHOX2A, KLRD1, RPL9, ELOB, C1orf56, GP2, BTG1, GSN, RPS7, MT-ATP6, HLA-B, CST7, MT1E, TXNL4A, S100A9, TSC22D3, ALOX5AP, GZMB, CXCL14, CCL4, LCK, SRGN, B2M, RGS13, RPS21, RPL13, ITM2B, PNLIP, SEPTIN7, FOS, CRIP1, AMY2A, SERPINF1, H1-10, AOC1, MICOS10, CLIC3, KLRB1, RPL8, MT-CO2, RPL41, GABARAP, C1R, CELA2B, COX6B1, RPL23A, TPT1, KLRC1, CIRBP, TAF10, S100A8, S100A1, SSR4, DLK1, CD52, CELA3A, RACK1, CEL, SH2D6, AZGP1, CTRB1, RPL30, RPL35A, RPL34, PEBP1, NCOR2, MGP, RPS27A, RNASEK, STMP1, PTGDS, CELA3B, C7, RPS13, RPL12, RPL7A, YWHAE, GZMA, HLA-A, DUSP1, PLAAT4, HLA-C, DCN, SYCN, RPL3, SPON2, FGFBP2, RPL10, SELENOP, CLPS, CCL3, RPL10A, SFRP2, CTRC, IFI6, ATP5F1B, MT-CO1, JUNB, FBLN1, SPARCL1, CTRB2, C3, TMEM176A, FYB1, ANXA1, SEM1, REG1A, CTSW, CCL4L2, TYROBP, RPS10, RPS3, HOPX, C1S, RPL17, AVIL, FXYD6, HEPACAM2, RPS25, RPL37A, RPS29, ATP5ME, GTF3A, MT-CO3, APOD, GNG13, ATP5F1E, GNLY, VAMP2, TLE5, CD8A, TUBA1A, DUSP2, MT-ND3, RPL21, RPL24, TMSB4X, GSTP1, ATP5F1D, KLK11, SH3BGRL, RPS14, G0S2

Column: 41598_2024_68109_MOESM2_ESM.xlsx-Stromal_Clusters-Unnamed_1
Genes (200): ITGB4, CYYR1, HLA-DQB1, SHANK3, VWF, FABP5, CCL14, CYTH1, FAM167B, SPRY1, PIK3R3, RAMP3, TIE1, LMO2, PLCB1, PTPRM, ROBO4, SWAP70, CAVIN2, A2M, GIMAP6, BMPR2, CD59, PLVAP, B2M, RHOJ, CD320, SRGN, ARL4A, TMEM255B, EPAS1, GIMAP7, ENG, APP, SNRK, LIMS2, RDX, RALGAPA2, ETS2, NDRG1, ELMO1, IL3RA, SOX7, NRN1, NOSTRIN, SHROOM4, SEMA3F, F2RL3, ZNF385D, ITM2A, PIK3C2A, VWA1, MYCT1, APOLD1, ADAM15, LUZP1, KLF2, TAMALIN, PLEKHG1, HLA-B, FZD4, EPHB4, EFNB2, ARHGAP29, CTTNBP2NL, TMEM88, MGST2, HLA-DPA1, CLEC14A, TM4SF1, CD74, RNASE1, RPS6KA2, PKP4, SPARCL1, CDH5, TGFBR2, CMIP, IFI27, RPGR, CASKIN2, TCF4, STOM, ITGA6, HYAL2, HLA-DMA, GNAI2, GIMAP1, RASIP1, TNFSF10, TSPAN13, TSPAN14, HLA-E, CRIP2, LDB2, RAB11A, EGFL7, KDR, MGAT4A, DUSP6, ICAM2, GNG11, DOCK9, ELK3, ARHGAP31, KANK3, ECSCR, ITGA5, GIMAP4, S1PR1, SASH1, CDC42EP3, JAM2, HLA-DRA, S100A10, HLA-A, WWTR1, ERG, HLA-C, CLDN5, JAG2, CD93, TSPAN7, FAM107A, SEC14L1, ETS1, HLA-DPB1, TM4SF18, CALCRL, INSR, SPTBN1, MAP3K11, ADCY4, FGD5, GIMAP8, NEDD9, UPP1, ADGRL4, PODXL, THBD, PNP, TPM3, CDC37, NHERF2, PLXND1, IL6ST, TEK, EHD4, GARRE1, PECAM1, LRRC8C, MALL, TMTC1, ESAM, WNK1, EPHA4, COL15A1, SOX17, TXNIP, HLA-DRB1, GFOD1, MMRN2, LIFR, ATP1A1, PTPRB, HSPG2, THSD7A, BCAM, PCDH17, FLT1, LRRFIP1, NPDC1, TACC1, LIMCH1, ECE1, MCF2L, YES1, HECW2, RAPGEF3, MTUS1, NFIB, SOX18, NOTCH4, RBP7, RAMP2, FAM110D, PRKCH, SYNE2, MSN, CD34, SGK1, GIMAP5, EMCN, MCTP1, PALMD, MECOM, AQP1, HEG1, FKBP1A, SLCO2A1

Column: 41598_2024_68109_MOESM2_ESM.xlsx-Stromal_Clusters-Unnamed_2
Genes (200): INHBA, MMP2, SULF1, PPIC, EMILIN1, LAMP5, MARVELD1, VCAN, DKK3, LTBP2, COL1A2, NTM, POSTN, KDELR2, RARRES2, ANXA2, ITGA11, THBS2, PLXDC2, SRPX2, SFRP2, CALD1, PMP22, HOPX, SPON2, SLC44A1, CDH11, NREP, IGFBP3, CREB3L1, COL6A3, PDGFC, COMP, THY1, COL8A1, C1S, SERPINF1, SERF2, PLAU, MYL9, IL32, COL1A1, TMEM98, GPX8, BGN, ITGBL1, MDK, HCFC1R1, MATN3, VKORC1, COL6A1, ITGB1, LGALS1, LRP1, PDLIM2, MARCKS, PRRX1, GREM1, PLAT, TPM1, MRC2, OST4, FAM114A1, RCN3, BASP1, ANTXR1, PKM, CD99, NBL1, COL11A1, SUGCT, PALLD, CAPZB, LOXL2, FNDC1, ANKH, HTRA3, SLC6A6, SSR2, PAM, MXRA8, CLEC11A, GPC1, FBN1, FAP, SH3PXD2A, SDC1, ISLR, MMP11, LGALS3BP, LAPTM4A, PYCR1, SERPINH1, FBLN2, PODNL1, SSR3, NOX4, CUTA, PLOD2, FZD1, TMEM119, PTK7, SPOCK1, PCOLCE, TPM2, HDLBP, CHPF, DCN, LMO7, FTL, CD55, MORF4L2, CCDC80, EFEMP2, LOXL1, MMP14, CERCAM, EDIL3, KDELR3, PDPN, PSAP, TMEM45A, ADAM12, FKBP10, CMTM3, CALU, ITGB5, GJB2, FKBP7, C1QTNF3, CCN1, ACTB, ACTA2, COL16A1, NUPR1, SDC2, OSTC, SMCO4, SFRP4, ADAMTS2, VMP1, FSTL1, C1R, MFAP2, CTSK, CXCL14, CKAP4, ARL4C, FBLN1, SEPTIN11, RUNX2, ASPN, COL12A1, MXRA5, TIMP2, TAGLN, SPHK1, PCDH7, IGFL2, NICOL1, RAB31, MAGED1, CNN2, AEBP1, COL10A1, TMEM158, DPYSL3, MMP23B, SPATS2L, PRSS23, CTHRC1, PPIB, RUNX1, CTSB, CCN2, TMSB10, HTRA1, COL5A1, SPARC, P4HB, PDLIM7, FN1, KIAA1217, ADAMTS12, UNC5B, LUM, S100A11, ARF4, GXYLT2, TTC3, MFAP5, TNFRSF12A, COL8A2, COL5A2, LOX, SEMA3C, SEC31A, COL6A2, COL3A1, FRMD6

Column: 41598_2024_68109_MOESM2_ESM.xlsx-Stromal_Clusters-Unnamed_3
Genes (183): RPS6, SLC19A2, OSR2, BICC1, RPL24, SERPINF1, RPS17, DPT, IRS2, IGFBP6, RPL41, RPS27, CCN1, RPL10A, THBS4, C12orf57, NOVA1, RPL35, DCN, RPS13, RPS16, CTSK, RPS3, TOMM6, C1S, SERPINE2, RPL11, CFD, LAMA2, MICOS13, TUBB3, TSPYL2, PTGDS, SFRP2, RPS23, MGST1, PLAUR, EIF4A3, PTN, PODN, FOSB, PLTP, GEM, RPL14, GPRC5A, UBE2S, CHRDL1, TRAPPC5, REX1BD, PFDN5, RPL21, RHOBTB3, LSAMP, RPL18, IGF1, ABCA6, TCEAL9, RPL12, RPL29, CCN2, FBLN1, RPL26, RPL28, MT1X, RPSA, RPL10, MXRA8, COA8, CXCL2, RPS29, SSPN, RPS24, SNAI2, RPL7, RPL36, SEPTIN11, OLFML3, ERRFI1, NACA, RPL13, RPL23A, MYDGF, MLF1, CXCL3, UBA52, CD63, RPLP0, PLBD1, ABCA8, RPS2, OGFRL1, RPS10, RPL19, RPL36A, ABI3BP, COLEC12, NR2F1, RARRES2, EEF1G, CTHRC1, RPL5, RPL32, CST3, RPS15, MFAP4, COL6A1, BOC, RPL37, MMP19, ALDH1A1, KRT7, GFPT2, RPL13A, SELENOP, PHLDA1, PID1, RPS9, RPS19, LGALS1, OGN, COL3A1, EGR3, RPS4X, C1R, RPS27A, CPXM1, RPL30, MIA, BEX3, RPS12, C3, LGALS3, ATP5PO, NEGR1, RPS5, COL6A3, HMGA1, RPS18, RPL7A, S100A13, UAP1, RGS2, DNAJB1, RACK1, MRC2, RPL27A, RND3, GPNMB, VEGFA, LRP1, COL1A2, RPL6, LUM, TENT5A, NPM1, PCDH9, MDK, CCDC80, CEBPB, SERPINA3, GET3, RPL17, SCN7A, FTH1, FTL, CLMP, MMP2, COL1A1, RPS15A, RPS8, LPAR1, C7, RPLP1, APOD, EGR1, PDGFRA, RPS14, RPL31, F3, LSP1, RPL18A, SRPX, BHLHE41

Column: 41598_2024_68109_MOESM2_ESM.xlsx-Stromal_Clusters-Unnamed_4
Genes (201): COBLL1, RBPMS2, ANXA6, SYNPO2, FHL1, LGI4, LPP, GPRC5C, PLN, LINGO1, CAP2, EGFL6, DMD, COXFA4L2, ADAMTS4, FLNA, FILIP1L, TPPP3, C11orf96, CSPG4, IGFBP7, SEPTIN4, PDE3A, MTHFD2, ADIRF, MYLK, ACTB, ADAP2, PPP1R12A, KLHL23, BCAM, RNF152, MUSTN1, ANGPT2, HEY2, COL4A2, CACNA1H, LBH, TPM1, AOC3, NTRK2, MCAM, NPNT, EFHD1, NRARP, SORT1, S100A4, CALM2, COX7A2, MT1M, PGF, TINAGL1, ATP2B4, ISYNA1, NOTCH3, MYL9, RHOQ, ACTN4, EPS8, CAV2, TLN1, KCNMB1, KCNAB1, VCL, SLC25A4, PMEPA1, ID4, ADAMTS1, DSTN, INPP4B, WDR1, COL14A1, FADS3, TAGLN, ZFHX3, SPARCL1, RASGRP2, SERPINI1, LDB3, C12orf75, RRAS, OLFML2A, MYH11, GJA4, ILK, MAP1B, NFASC, SH3BGRL, FAT1, JAG1, GUCY1B1, EBF1, TNS1, SLC7A2, CAV1, ROCK1, ADCY3, ITGA7, PLCE1, RCAN2, PRKG1, ACAN, MYL6, COX6A1, PTMA, MSRB3, ITGA1, DBNDD2, NEXN, SMARCD3, SBDS, PHLDA2, CSRP1, HIPK2, KANK2, SOD3, PPP1R12B, CDH6, MFGE8, SYNM, SORBS2, MEF2C, CHCHD10, NUDT4, EHD2, PDE5A, CHURC1, PLAC9, ARHGEF17, UQCRB, TPM2, ACTN1, OAZ2, ACTA2, FBLIM1, SUSD5, LMOD1, ZEB2, KIAA0040, SGCA, SLIT3, CLMN, FKBP5, CRIP1, FOXS1, GJC1, MGST3, CSRP2, PPP1R14A, VIM, S1PR3, CALD1, COX7A1, PDGFRB, FAM107B, COL4A1, HEYL, PARM1, IRAG1, CRYAB, TBC1D1, CCDC107, PTP4A3, PDLIM3, TTLL7, CCDC3, ITGB1, FXYD1, COX6C, MAPRE2, RGS5, TBX2, EPAS1, ACTG2, LRRC10B, UBA2, COX4I2, TGFB1I1, NOL3, FILIP1, PDGFA, DAAM2, ENPEP, PTK2, ENAH, HIGD1B, WFDC1, HES4, C1QTNF1, CD151, A2M, SNCG, NR2F2, CNN1, MAP3K7CL, IFITM2, FHL5, COL18A1, CRIP2, RASL12, RBPMS

Column: 41598_2024_68109_MOESM2_ESM.xlsx-Stromal_Clusters-Unnamed_5
Genes (192): LTBP4, HSD11B1, TMT1A, ATP5F1D, BEX3, MMP2, LXN, S100A6, STEAP1, RUNX1T1, GSTM3, MOXD1, IGFBP7, OGN, CCN1, NUPR1, SLC66A3, MGP, ABCA6, S100A13, CRISPLD2, CYBRD1, EMILIN1, CCN2, RBP1, GPNMB, FBLN1, RACK1, ZFP36L2, TMEM45A, RPLP0, PID1, ABCA9, RPL7, FRZB, LGALS1, RPL32, PLAAT4, NPC2, SOD3, PTGIS, COL1A1, GSTM5, PPIC, F2R, RPS27, STEAP2, PLD3, SPON2, FBLN5, C3, EFEMP2, GPC3, OLFML3, TMEM176B, PAMR1, CTSF, NBEAL1, RPL34, GGT5, ATP6V0E1, MFAP4, TSHZ2, ABCA8, CYGB, RPL13A, PLTP, EGR1, DPT, CD302, COLEC11, IGFBP6, COL6A2, QSOX1, CIRBP, INAFM1, TCEAL9, RCN3, IGFBP4, TMEM98, CST3, RPS15A, FTH1, CCDC80, HTRA3, RARRES1, LY6E, RPLP2, SERPINF1, SSPN, ITM2B, C1R, RPL10, PRELP, SRPX, LSAMP, CYP1B1, COL1A2, PDGFRA, DKK3, GSTT1, THY1, ADD3, PSAP, ANTXR2, SELENOM, LGALS3BP, PMP22, LRP1, ALDH2, EIF4A2, PLBD1, FXYD1, BICC1, SELENOP, PODN, ALDH1A1, LTBP2, PDGFRL, FTL, FOS, GSN, PTGDS, TSPAN4, PCOLCE, RARRES2, TXNIP, RPL31, SVEP1, INMT, ISLR, APOD, TMEM100, SLIT2, EIF3E, APOE, CTSK, SGCE, EFEMP1, C12orf57, AEBP1, NBL1, FGF7, RPSA2, ASPN, CFH, CLEC11A, ABI3BP, ITGBL1, OMD, RPL21, HSPB6, CTSC, VCAN, MGST1, C16orf89, C1S, TMEM176A, CDO1, COL6A3, MMP23B, NOP53, ARL6IP5, PLXDC2, TMEM119, MXRA8, BOC, ADH1B, LAPTM4A, LUM, OAF, EPHA3, DCN, RPL23A, COL3A1, RPS5, RPL12, TCF21, REX1BD, SERPING1, SFRP4, TIMP1, HSD17B11, RPL13, BGN, SFRP2, CXCL12, C7, SCPEP1, RPS15, TNFSF13B, FHL2

Column: 41598_2024_68109_MOESM2_ESM.xlsx-Stromal_Clusters-Unnamed_6
Genes (194): COX5B, ECRG4, FILIP1, PLAC9, MICOS10, COX14, CPM, ST6GALNAC6, LRRC10B, IGFBP7, ADAMTS1, PPP1R14A, CAVIN3, EFHD1, C1QTNF1, NDUFA13, ITGA7, ATP5MK, CLMN, NDUFB10, YBX1, NDUFS5, MT-CYB, SELENOW, FOS, SPARCL1, C11orf96, PTP4A3, ATP5F1D, TNS2, SAP18, ATP5MC3, PHLDA1, UBA2, RHOB, ITGA8, PHLDA2, BRSK2, COX7A1, KLHL23, U2AF1, TNS1, CAVIN1, MFGE8, ATP5IF1, RCAN2, CCDC3, ALDOA, ACTA2, SELENOK, TPM2, COXFA4, SERPINI1, RPS10, BTG2, CLPS, ATP5MC2, HES4, RBM24, CSRP1, ATP5PF, FXYD1, CHCHD10, ATP5PO, TMEM38B, SNCG, CEBPD, NDUFV2, ATP1B2, FADS3, CYSTM1, GUCY1A1, GADD45B, MT-CO2, NOL3, RASD1, SARAF, SF3B6, TINAGL1, MGST3, RGS5, SOD1, CCDC107, ATP5F1C, COPS9, PDGFA, ATF3, SYNM, SEPTIN7, PPP1CB, JUNB, CRISPLD2, ELOB, CD9, TRIR, IER2, MCAM, MT1M, MYL9, YBX3, NOTCH3, MAP3K7CL, MYL6, GPBAR1, DSTN, ATP1A2, CRIP1, BCAM, ZNF331, LMOD1, CALM2, ADIRF, VAMP2, SORT1, COX4I2, ACADVL, ARPC2, BTG1, MT-CO1, TESC, NTRK2, MT-ATP6, MT1E, MT-CO3, COX7C, NRARP, CALD1, CAMTA1, PEBP1, TGFB1I1, ATP5F1B, RERGL, SOD3, PPP1R12C, ID4, WTIP, CRYAB, ISCU, FAM162B, TPM1, AOPEP, ANAPC16, PRSS1, PPDPF, ATP5F1E, CAV2, PLN, FABP4, H4C3, TAGLN, PPP1R12A, NTN4, COX6C, COX8A, EPS8, PDK4, NIBAN1, KCNA5, NR4A1, GPX3, SLC25A4, CDH6, GPRC5C, SELENOM, COX7A2, ATP5ME, MAP3K20, PNLIP, TOB1, LBH, ATP5PD, NUDT4, MTHFD2, PPP1R12B, ISYNA1, RACK1, MT2A, CSRP2, RBPMS2, ARHGAP10, NRGN, SH3BGRL, CKB, MYH11, ATP5MG, NDRG2, CCNI, GJA4, ARPC1A, SEPTIN4, TBX2, RRAS, COXFA4L2, FRZB

Column: 41598_2024_68109_MOESM2_ESM.xlsx-Stromal_Clusters-Unnamed_7
Genes (188): CD9, H1-3, DUSP26, ATP5MK, MIA, LMOD1, NRXN1, PLP2, FAU, ENO2, SMIM5, SPINT2, MYL9, SCARA3, ELL2, RPS27, SMIM26, PLP1, ATP5MC2, MT1F, HSPB7, CADM2, MYOCD, ADAMTS8, LPP, FHL5, PDGFA, CAPG, CCN5, ITIH3, SYNM, CA9, ALCAM, PPP2R2B, KANK2, AKAP19, ACTA2, FAM20C, PPP1R12B, PCSK1, CDH13, COXFA4L3, PTMA, SNCAIP, MYOT, MT2A, RBIS, TRIR, TAGLN, NOP53, C8orf88, GPR155, FTH1, BRSK2, SDC4, BTG1, CEBPD, SELENOK, MXI1, PRRX2, S100A6, NOL3, GLRX, FXYD1, ENDOD1, BAALC, H2AC18, PLEKHB1, SPEG, SOX2, TREM1, SBSPON, PLN, ATP5PD, MAP3K20, EDIL3, ALDOA, P4HA2, L1CAM, NCAM1, LTBP1, NNMT, DEPP1, CLU, RPS4Y1, SGCA, MAOB, CDH19, NIBAN1, C12orf57, TUBB2B, GAPDH, CDKN2C, PI15, ANGPTL1, FTL, DES, TGFBI, ADIRF, CNR1, RPL14, ATP5MG, GPM6B, MYH11, SELENOM, TSTD1, ACTG1, DTWD1, COL9A3, CPA3, RGS1, CSRP1, JCHAIN, H2AJ, GFRA3, ITIH4, CD82, FBXO32, SOD3, AP1S2, ATP5F1E, ADGRL3, ANK3, SH3BGR, HRH2, H1-2, HILPDA, RPS21, FCMR, PDE5A, ID4, TPM2, PPP1R14A, SCX, APOC1, ERBB3, CHL1, SOX10, ATP5ME, CRLF1, PLEKHA4, RASL12, ZEB2, RPLP1, C12orf75, TPSAB1, RPL19, ST6GALNAC2, H1-4, CIAO2B, H4C3, ELOB, VWA5A, MT1M, UBXN1, CD44, SEPTIN7, ACTG2, AKR1C1, IGLL5, TOMM7, CTSD, RAC2, CYFIP2, LGI4, RYR2, PRUNE2, CRYAB, TNC, DMD, ITGB8, RACK1, MT1E, CAVIN3, SORCS1, AKAP6, SORBS1, ENO1, RPS26, FADS3, CXXC5, STAC2, CCDC107, ATP5PO, GLDN, TTLL7, HPGDS, S100B

Column: 41598_2024_68109_MOESM2_ESM.xlsx-Stromal_Clusters-Unnamed_8
Genes (198): GGT5, FN1, GOLIM4, ANKH, SSR2, INHBA, FKBP2, GSTP1, IL1R1, RRBP1, POLR2L, HDLBP, TMEM98, RCN3, YIF1A, ATP5F1E, TTC3, ARL4C, RARRES1, COL5A2, ITGBL1, LSAMP, FNDC1, F2R, SULF1, MXRA5, SPATS2L, PDIA3, MICAL2, MOXD1, PLAT, CALD1, NNMT, DKK3, PPIC, LOXL1, NBL1, EVA1B, LAMA2, ITGB5, NUPR1, TAFA5, C1R, PDPN, PHLDA3, OSTC, PDLIM2, RPS4Y1, SPON2, RACK1, CCN2, PRELP, SPART, LMO4, THBS2, COL5A1, NTM, FAM114A1, FBLN1, ERLEC1, HTRA3, TSHZ2, KDELR1, NREP, THY1, EMILIN1, CD63, S100A11, ARPC1B, MFAP2, SERPINF1, PLOD2, SEC31A, LRP1, COL6A3, CST3, CDH11, CERCAM, PPIB, ACTG1, PDGFC, SELENOS, ENC1, GXYLT2, CTSB, COL16A1, SFRP4, SELENOM, CALR, MDK, LGALS1, FHL2, VCAN, COL3A1, LGALS3BP, GPNMB, CTSZ, NDN, SEPTIN11, CKAP4, PSAP, ADAMTS2, ELOB, POSTN, CST2, PEBP1, ITGB1, PRDX5, ISLR, PHPT1, ALDOA, LXN, APOD, LUM, ANTXR1, FSTL1, FMOD, BHLHE41, BASP1, SERPINH1, SSPN, TCEAL9, CFAP97, CLEC11A, TIMP1, CD99, IL32, CTSK, LMO7, NICOL1, TMED9, COL11A1, COL8A1, SSR3, GPX8, KDELR3, COL10A1, SEPTIN7, RUNX1, MARCKS, CPQ, MXRA8, TMSB10, MICOS13, DCN, PDGFRA, PKM, ASPN, EFEMP1, IGFBP7, MYDGF, LTBP2, BGN, SFRP2, PRRX1, FAP, CTHRC1, SPARC, CALU, PCOLCE, BICC1, HOPX, IGFBP3, COL12A1, SLC6A6, MMP14, COL1A2, PMP22, SRPRA, TIMP2, TMEM176B, CCPG1, TPM1, ANXA5, KIAA1217, RARRES2, AEBP1, COL1A1, LMAN1, MMP2, FKBP10, ETV1, EFEMP2, C1S, P4HB, WNT2, RAB31, MICOS10, VEGFB, SCARF2, FBN1, DPEP1, RAB34, HSP90B1, IGFBP5, PLXDC2, PLD3, BEX3

Column: 41598_2024_68109_MOESM2_ESM.xlsx-Stromal_Clusters-Unnamed_9
Genes (197): TPT1, PNRC1, CCDC80, ANXA1, HNRNPU, MT2A, MT1A, SRPX, SFRP1, ABI3BP, IL1R1, PABPC1, RND3, CYCS, CHD1, XBP1, FBLN2, ABL2, LHFPL6, PNRC2, ATP1A1, MGST1, EIF1, RTN4, OGN, CPXM1, EGFR, DDX5, ELL2, UBC, RAN, DDX3X, KLF4, MEDAG, HSPD1, NFIA, FGF7, UGDH, CYBRD1, HSPA8, IL6ST, CDV3, SERPINF1, YWHAG, TRIB1, SPART, ZFAND5, AMD1, LDHA, PFDN2, RAB21, PRICKLE2, OGFRL1, METRNL, FXYD1, RACK1, WDR43, HNRNPAB, LRP1, SLIT3, SELENOM, ETF1, TOP1, B4GALT1, TFPI, ERRFI1, EIF1AX, APOD, COLEC12, CCL2, BZW1, ADD3, GNL3, VIM, SLC19A2, SLC25A33, SLC3A2, CYB5D1, C3, HAS1, DDX21, NPM1, TIMP2, CST3, FSTL1, MGP, CEBPB, PPP1R15B, ZFP36L1, C1R, KLHL21, CD44, FBLN1, DNAJA1, BAZ1A, FBLN5, ITM2A, C1S, RSL1D1, NFE2L2, NME2, NOP58, BTG3, HSP90AB1, RAB8B, DPT, HSPH1, NNMT, KPNA2, PRDX6, PAPPA, C7, TIPARP, NEGR1, KDM6B, PODN, FOSB, SAMHD1, EMP1, CEBPZ, MT1X, HSPB6, PABPC4, YBX3, PTGDS, CFH, SERBP1, BAG3, ALDH1A1, METAP2, FOSL1, COL14A1, JUND, C11orf96, GFPT2, NAMPT, RHOBTB3, SELENOS, EIF4A1, ATP6V0C, RPS17, HSP90AA1, SEPTIN11, MCL1, IGF1, PTX3, EFEMP1, GSN, SFPQ, CTSL, CPE, TXLNG, ABCA8, ATP1B3, ARID5B, NUCLEOLIN, WTAP, CHRDL1, UAP1, DCN, NFKBIA, GEM, VEGFA, CXCL2, THBS1, MYADM, FGFR1, SOD2, TUBB4B, CXCL12, HSPE1, SERPING1, DDR2, RBBP6, SPSB1, RPL17, MYC, CXCL14, MAN1A1, PLPP3, GPC3, SELENOP, PPP1R15A, COL6A2, MAT2A, CFD, LMNA, LUM, EIF4A3, NOLC1, RGCC, NFIL3, MAFF, GSPT1, GPRC5A, EIF3J, SCPEP1

Column: 41598_2024_68109_MOESM2_ESM.xlsx-Stromal_Clusters-Unnamed_10
Genes (200): KLK11, LRRN4, CFH, PABPC1, CCN1, UPK3B, RPLP1, DSG2, HSPA5, DMKN, KRT19, RARRES2, ANXA8, KRT7, ATP5F1A, PRDX5, CDH1, SAT1, ANXA2, SLC12A8, LTF, RPS26, GAPDH, ITGB8, ATP5ME, TPT1, EGR1, MT-ATP8, RPS24, OSR1, TPI1, LY6E, MSLN, ATP5MF, DDOST, PROCR, HINT1, RPS15A, SPRR2F, C1S, PPIB, RGS5, DPYS, PRG4, RPL12, RPS8, MST1, BCHE, SLC39A8, GRB7, STMP1, UQCR10, CALB2, RAB11FIP1, PTGER3, SLPI, TUBB, ACTB, RPL14, RBM47, PTGIS, SELENOP, RPLP0, TSTD1, TSPAN3, SNRPD2, PRDX3, DSC2, EFEMP1, MEST, OCIAD2, RPS28, LGALS3BP, CD200, TST, COL8A1, ASS1, SLC40A1, RPL28, EZR, PLA2G2A, EEF1B2, SEZ6L2, IGFBP6, CPA4, CCDC80, TMSB4X, MT-ND4L, ATP5F1B, HSPA8, EEF1A1, CGN, CLU, IFI27, PHGDH, S100A6, RACK1, MIF, RPL13, ERGIC3, CXCL16, TPM1, RPS5, CHAC1, AMOTL2, CA12, ANXA3, VSIG2, MUC16, HP, CXCL6, KRT8, FOS, PERP, RPS4X, IL18, LXN, ACTG1, EEF2, RPL8, DSP, NME2, CFB, PPIA, SEM1, ALOX15, ELF3, ATP5PD, ATP5MC2, RPL37, ENO1, S100A10, RPL34, ATP5MG, COL1A2, MT-ND5, NHERF1, RPL6, OGN, ANXA8L1, ZYX, RPSA, TFPI2, MFAP2, CXADR, LMO4, TMEM98, KRT18, RARRES1, ZFP36L1, WFDC2, LSR, IMPDH2, VAMP8, FMOD, PCBP2, RPL7A, HSD17B6, MYRF, C19orf33, PTPRF, REC8, SERPING1, IER2, C3, CLDN1, ALDOA, TNFRSF21, TM4SF1, RPS3, PDIA4, CAPG, UQCR11, NFKBIZ, CXCL1, CFI, RPL39, PKHD1L1, CLIC3, RPL32, TIMP1, ARL4D, RPL18A, P4HB, GAS1, CD7, RPL29, STEAP1, BCAT1, PDZK1IP1, BSG, COX4I1, GABARAP, RPS21, MGST1, RPL11, ATP5F1E, SH2D4A, HSP90B1, RPS12

Column: 41598_2024_68109_MOESM2_ESM.xlsx-Stromal_Clusters-Unnamed_11
Genes (201): NOTCH3, HEG1, ERG, PTPRB, SLCO2A1, FLT1, TAGLN2, COL4A2, SNRK, CYYR1, GRB10, NFIB, B2M, CDH5, EGFL7, ENG, COL15A1, ICAM1, HLA-DRB1, CD74, GIMAP4, PTMA, CRIP2, EFNA1, LRRFIP1, CDC37, PDLIM1, CALM1, SRGN, MSN, ETS2, SHANK3, PITPNC1, IFI27, YWHAH, KDR, TCF4, HLA-E, PKP4, SPRY1, HYAL2, COXFA4L2, GNG11, RAMP2, PODXL, KLF6, CD34, FKBP1A, SPRY4, EPAS1, ETS1, NEDD9, CASKIN2, ITGA5, ECSCR, PIM3, VASP, GNB1, RAMP3, STAT3, TSPAN13, PEA15, TMEM88, DNAJA1, HLA-C, NPDC1, ARHGAP29, HBEGF, JUNB, HLA-B, SOX7, UBE2D3, TPM3, TM4SF1, PNP, MIDN, VWF, SWAP70, HIGD1B, FABP5, TRA2B, PLK2, SEC14L1, PTP4A3, NHERF2, RDX, ICAM2, PLCB1, GNAI2, CTNNA1, PLXND1, H3-3B, GSN, TM4SF18, TGFBR2, ADAM15, THBD, BMPR2, SH2B3, NOTCH4, BTG1, SPARCL1, SOX17, MYCT1, PRKCH, IRF1, CD9, TEK, CLDN5, PREX1, SLC2A3, H3-3A, MYH9, PLVAP, HSPG2, APP, ADAMTS9, CD93, DYSF, APOLD1, CD59, ADCY4, MEF2C, MYO1B, RGCC, ACTN4, SOCS3, EHD4, MCAM, ARHGDIB, BAG3, TIE1, CCDC85B, ECE1, RGS5, BCAM, EIF4G2, MGST2, TMSB4X, TMSB10, CAV1, RAB13, AQP1, RPS7, RAC1, RNASE1, NRP1, IL3RA, STOM, AKAP13, UPP1, MAP1LC3B, H2AZ1, NFKBIA, MARCKSL1, ARHGAP31, SOX18, ESAM, DLC1, MMRN2, GJA4, ROBO4, PHLDA1, CALCRL, SYNPO, RAB11A, S1PR1, EMCN, MAP1B, TRIB1, SASH1, SGK1, ELK3, CLEC14A, DOCK9, COL4A1, KIF5B, IGFBP2, SPTBN1, PCDH17, LMO2, NCKAP1, LUZP1, ITGA6, COX4I2, JAK1, FOSB, A2M, UBALD2, LMNA, INSR, ABL2, HLA-A, PINK1, VWA1, WWTR1, ARID4B, SF1, ARHGEF12, EFNB2, DUSP6

Column: 41598_2024_68109_MOESM2_ESM.xlsx-Stromal_Clusters-Unnamed_12
Genes (183): CCL4, NF1, TIMP2, COL6A1, OGN, SRPX, SVEP1, CTSF, ELN, SFRP2, C1S, CYBRD1, DST, RHOBTB3, FSTL1, SAMHD1, PTEN, CCDC80, SLC19A2, SCN7A, SLF2, PREX2, NR2F1, TSHZ2, ZBTB16, SERPING1, TTC3, FOXO1, MRC2, FRZB, HTRA1, OMD, QSOX1, CYP7B1, SSPN, TRIO, ABCA8, PCOLCE, COL21A1, FBN1, PTGDS, FOXO3, MT-ND3, FBLN5, EPB41L2, RUFY3, C3, SESN3, MT-ND1, TMT1A, SH3D19, HS6ST1, COL14A1, ADD3, AEBP1, ABI3BP, SLC66A3, CCN1, LONRF1, ABCA6, ZFHX4, THBS4, USP53, SEPTIN2, H6PD, EFEMP1, ZBTB20, IGF1, PRNP, RNF217, MFAP4, PDGFRA, COL3A1, HAND2, COL4A4, SELENOP, CD302, MMP2, HMCN1, RORA, SPART, FAM13A, ASPN, INS, PKD2, NEXN, SPON1, ART4, SEMA3C, COL16A1, AHNAK, FKBP5, NEGR1, TENT5A, LAMB1, DPT, SERPINF1, ABCC9, F3, ABCA10, CXCL12, SEPTIN11, ITGBL1, SEPTIN7, PRELP, LHFPL6, RACK1, IGFBP4, SELENOS, LAMA2, CMYA5, BICC1, LTBP3, CCN2, SFRP4, FBLN1, MGP, F2R, PSAP, THY1, CYP1B1, GAS6, DCN, EPHA3, INAFM1, CRISPLD2, PLXDC2, ARHGAP21, APOD, FZD7, INMT, LRP1, NOP53, AKAP12, SELENOM, PLTP, CTSK, C7, ISLR, COL1A1, LSAMP, CLMN, COL6A3, GASK1B, ZNF106, PTN, LUM, TNS2, PODN, STAT2, PIK3R1, IL6ST, MT-ATP6, MOXD1, ALDH1A1, SH3PXD2B, CXCL8, ADGRA2, EGFR, ATM, PLSCR4, LTBP2, PWWP3A, SGCE, C1R, TXNIP, OGFRL1, COL1A2, CFH, BOC, SLIT2, SPTBN1, PCDH9, PHLDB1, GPNMB, CRYBG3, NFIX, PLA2R1, APOL1, NFIA, GLG1, OAF, PBX1

Column: 41598_2024_68109_MOESM2_ESM.xlsx-Stromal_Clusters-Unnamed_13
Genes (201): CKS1B, PCLAF, RHOC, TUBB4B, ARL6IP1, DTYMK, NUF2, UBE2T, TUBA1A, CENPF, NCAPG, LGALS1, IQGAP3, MXD3, PTN, ANAPC11, HMGB2, APOBEC3B, CKS2, PLK1, TPM1, SAE1, PPIA, MZT2B, TUBB, CIT, GAS2L3, PTMA, H2AZ1, ACTA2, SMC2, CCNB1, YBX1, PTGES3, PTTG1, CCNA2, TPM2, BANF1, ANLN, HMMR, SEPTIN7, KIF20A, ANP32E, CENPW, EZH2, RACGAP1, YWHAH, HMGB1, CALM3, CSE1L, COL6A2, ASPM, SPARC, ZWINT, DIAPH3, TPI1, TMSB10, SHCBP1, KIF23, SPC25, COL1A1, RPL39L, NCAPD2, KIF20B, H2AZ2, CEP55, SERPINH1, FOXM1, CDC20, SGCB, PKM, RAD51AP1, TAGLN2, LMNB1, CDKN2C, NUSAP1, RAC1, TMPO, DEK, COX8A, SPAG5, CCDC88A, P4HB, PFN1, SNRPG, AURKB, TK1, FN1, HMGB3, PBK, TPX2, BUB3, CDKN3, VIM, CDK1, DCTN3, PHF19, HMGN2, DLGAP5, TOP2A, VPS29, CALM2, PRR11, TYMS, COL1A2, CDCA8, ACTB, HNRNPA2B1, DYNLL1, SUMO2, MKI67, NUCKS1, HJURP, KPNA2, HSP90B1, MYL12A, BCL2L12, HMGN1, RAN, TPM4, ANXA6, CCDC18, EMP3, ACTG1, KDELR2, CCNB2, IKBIP, CENPK, ACTN1, TMSB15A, ARPC5, DDX39A, CBX5, EIF5A, PLP2, STMN1, COL18A1, MAD2L1, TMEM106C, CENPN, PRC1, COX7A2, HNRNPA3, SKA2, KIFC1, LSM5, TUBA1B, DEPDC1, TUBA1C, PTMS, MZT1, COXFA4L2, GGH, UQCRQ, CLIC1, THY1, BIRC5, HNRNPR, ARPC2, CKAP5, RRBP1, KIF11, RRM2, BUB1B, MYL6, AP2S1, LMNA, ENO1, CKAP2L, RAD21, NEK2, TACC3, TMA7, SMC4, CFL1, UBE2S, UBE2C, GSTP1, CENPA, GTSE1, GAPDH, KIF22, ECT2, PSRC1, HINT1, UBB, RHEB, CMC2, CNIH4, CDCA3, KIF4A, H2AX, CKAP2, TUBB6, NDC80, SMC1A, PSME2, SLC25A5, HNRNPA1, KNSTRN, CENPE

Column: 41598_2024_68109_MOESM2_ESM.xlsx-Myeloid_Clusters-Unnamed_1
Genes (200): TMEM51, ENO1, LGMN, P4HB, IDH1, SNTB1, SMS, VAMP8, DPP7, GCHFR, MARCO, PKM, PLIN2, C1QB, NPC1, PSAP, PLD3, NPL, HEXA, LDHA, RGCC, LPL, CD63, CD151, GAPDH, NRP2, ACP5, DYNLL1, FN1, ATP6AP1, SLC2A1, YBX1, NR1H3, ITGB1, INHBA, GSTO1, RPS19, RNASE1, PPARG, LHFPL2, SCD, CCL2, LYSET, VDAC1, VKORC1, BCAP31, LIPA, RPS27L, NENF, OLR1, UPP1, TMSB10, TUBB, SPP1, HSD3B7, RALA, C1QC, TFPT, BRI3, ATOX1, RPL12, OTOA, RPL35, FDX1, P4HA1, HK2, MGST3, HEXB, CCL18, TYROBP, SCCPDH, CTSZ, CD81, HSPB1, ACP2, MAF, SDC2, PSMA7, LILRB4, ADAM9, TFRC, PLA2G7, HSP90B1, GPNMB, LAMP1, CYB5A, PDXK, HCFC1R1, CHCHD10, CNDP2, SLAMF9, CLIP4, CREG1, GPI, GPX1, TPI1, ZNF706, APOE, FTH1, COX6C, APOC1, LIMS1, DAB2, POMP, CD9, ANXA5, LRPAP1, ATF5, CTSA, NUPR1, CTSL, TGM2, NTAN1, TNS3, RMDN3, CTSD, SEC61G, CSTB, CD59, VIM, FCGR3A, ATP6V1F, FBP1, SERF2, FCER1G, MIF, ALDOA, DBI, FABP5, TUBA1C, VAT1, VEGFB, SCARB2, NCEH1, CTSH, GM2A, SOAT1, FTL, NRP1, AP2S1, BCAT1, LAIR1, RHEB, PMP22, BLVRB, ASAH1, CD109, LGALS1, CYP27A1, CALR, PPIA, PHLDA1, CD68, DHRS3, TUBA1B, NPC2, MFSD12, S100A10, SLCO2B1, PPDPF, GRN, TREM2, PLAUR, IL4I1, APLP2, HNMT, C1QA, TXN, MSR1, CD164, COLEC12, S100A11, LGALS3, ANXA2, SEMA3C, SLC43A3, EIF4EBP1, FABP3, RPL36, VSIG4, TIMP2, MS4A4A, IFI6, FNIP2, P2RX4, MACROH2A1, NOP10, CTSB, COXFA4L3, LRP1, PRDX1, NDUFS5, MMP14, RPS28, GLUL, FAM20C, CAPG, CALU, GPX4, RAB13

Column: 41598_2024_68109_MOESM2_ESM.xlsx-Myeloid_Clusters-Unnamed_2
Genes (200): PTPRE, GSTK1, ASGR2, VSIR, CST3, RPL7A, PRAM1, LILRA2, CRIP1, CORO1A, LILRA5, CD1D, BLVRB, H3-3A, CD14, FCN1, SLC7A7, RPS12, TYROBP, FKBP1A, OAZ1, RPL10, RPS24, S100A9, DUSP6, CARD16, CD302, FLNA, RPL23A, CD36, RPL21, S100A6, RPS7, DPYD, RPL19, RPS4X, PYCARD, ARF5, SERP1, RPL22, SLC25A6, EIF3K, CD300E, FAU, ASGR1, NAIP, GLRX, POU2F2, RPLP2, RPL17, CAPN2, RPL15, MS4A6A, JAML, LY86, RPS15A, RPL32, RPS26, RPL28, UBA52, NRGN, PLAC8, RACK1, RPS9, CFP, LGALS2, RPLP1, RPL8, RPL12, NAAA, SH3BGRL3, FOS, UBXN11, S100A4, MT-CO2, CASP1, CD52, AIF1, EIF3L, PSME1, MYO1G, GIMAP8, GIMAP7, TKT, HLA-B, IL10RA, C19orf38, ZEB2, EMP3, ERP29, TYMP, CRTAP, RPS27, S100A10, LTA4H, MT-CO1, STXBP2, RPL35A, RPS8, RCSD1, RPL5, CNPY3, RPS14, ITGB2, RPL11, RPS3, HIGD2A, RPL4, RPS13, FGR, TSPO, GABARAP, CTSS, CYBA, SAMHD1, DOK2, RPS21, CLEC7A, RPS2, COX4I1, RPL18A, RPS27A, ARPC1B, RPL30, NACA, AHNAK, CD74, RPS15, RPL34, EEF1A1, RPL13, RPL39, RPLP0, KLF4, PSTPIP1, GIMAP4, RPL27, EEF1D, RPS16, LIMD2, CPVL, RPL18, ATP5MC2, S100A12, FGL2, LILRB1, TNFAIP2, PSAP, PFN1, NBPF26, AGTRAP, NUP214, CSTA, PABPC1, RPL6, RPL37, ACTB, CCR2, PRELID1, PFDN5, PGLS, RPL29, COTL1, RPL26, RPS3A, GIMAP1, GAS7, EEF2, AP1S2, GSTP1, SERPINA1, POLR2L, CYBB, FYB1, MPEG1, CFD, MNDA, GAPDH, RPS28, METTL9, S100A8, EIF3G, CD48, HCST, IL1B, BTF3, CLEC12A, GLIPR1, RPL7, IFI30, C1orf162, LST1, EIF1, VCAN, LILRB2, AOAH, RPS23, LYZ, TMSB10, YWHAB

Column: 41598_2024_68109_MOESM2_ESM.xlsx-Myeloid_Clusters-Unnamed_3
Genes (201): SCARB2, MS4A7, C1QC, LGALS3BP, TMEM176B, CREBL2, CD163, STOM, MS4A4A, ANXA5, FCGR1A, TMEM37, HNMT, RPN2, TMSB4X, ARL6IP1, HLA-DOA, HMOX1, ATP6AP2, CAPG, ARHGAP18, MFSD1, PLTP, ATP6AP1, MMP14, YBX1, TSPAN4, CD4, AP2A2, SLC1A3, CD81, MARCKS, CTSD, SERPING1, COMT, CREG1, EPHX1, C1QB, DNASE2, GOLIM4, PMP22, PPT1, DAB2, ITM2B, UBB, RGS1, MERTK, KCTD12, CHCHD10, SIGLEC1, HLA-DQA1, LGMN, FCGR3A, HAVCR2, ABHD12, LPAR6, CD14, GAS6, MAF, GLUL, ADAP2, SLC40A1, SOAT1, FRMD4A, AKR1A1, ANXA2, LHFPL2, SNX9, PLD3, ACP5, DBI, MGST3, HLA-DMA, CTSL, LIPA, GPX3, FCGRT, RASSF4, SLCO2B1, FTL, ADAM9, MS4A6A, YWHAH, RAB20, GYPC, RGS10, LGALS3, DPP7, MAFB, APOE, CTSB, FMNL2, CD68, C1QA, PSAP, CPM, LAMP1, GM2A, C3AR1, TGFBI, SLC7A8, ASAH1, APOC1, STAB1, SPRED1, CTSA, GPNMB, OLFML2B, TTYH3, PDGFC, PLA2G7, SCPEP1, KCNMA1, GRN, ACP2, AXL, SELENOP, FUCA1, HLA-DPB1, LILRB4, TPP1, CD84, NPL, HLA-DQB1, GAA, SMS, RNASE1, CTSZ, CD63, MGAT4A, TREM2, TUBA1B, TIMP2, HEXA, PRDX1, CST3, FCGR2A, PPIA, VSIG4, TMSB10, A2M, LRP1, LAMP2, HLA-DRB5, HLA-DPA1, PLXDC2, FOLR2, F13A1, FPR3, SLC15A3, IDH1, GPX4, NPC2, PRNP, PTMS, ATP6V1F, CYFIP1, CD59, PLAU, MRC1, CD74, FCHO2, SDC3, MSR1, HLA-DRB1, C2, NRP1, TMEM176A, HEXB, SGK1, ATOX1, NRP2, LAIR1, HSPB1, CMKLR1, GAL3ST4, BST2, PEBP1, GPR34, HLA-DQA2, CTSC, AKR1B1, ADORA3, CSF1R, HSP90AB1, CALR, DST, CXCL16, SLAMF8, NUPR1, AP1B1, ARL4C, VAMP8, CANX, PLXND1, CTSH, HLA-DRA, RAP2B, HLA-DMB, ITGB1, HSP90B1

Column: 41598_2024_68109_MOESM2_ESM.xlsx-Myeloid_Clusters-Unnamed_4
Genes (196): IGF2R, RASSF3, SMCHD1, BOD1L1, ALPL, MSL1, ZDHHC18, HLA-E, MBOAT7, LTB, TXNIP, H3-3B, ADAR, CEBPB, NIBAN1, PYGL, VMP1, LCP1, LIMK2, RAB11FIP1, TNFRSF10C, LBR, FPR2, KDM6B, MGAM, DYSF, FFAR2, CD46, CXCR2, CYP4F3, PTEN, IL1R2, NFE2, DGAT2, CDA, FOS, CST7, SERPINA1, UBE2B, FYB1, H2AC6, LYN, LRRK2, GPSM3, RASSF2, PLXNC1, VASP, ATG16L2, LSP1, JUNB, SLA, BCL6, ANPEP, TSC22D3, MAPK14, ERGIC1, CNN2, TNFSF10, PELI1, PROK2, IL17RA, XPO6, IRF1, HCLS1, CDKN2D, PHC2, IQGAP1, C5AR1, SHKBP1, USP15, MBP, IFRD1, FCGR3B, CXCR1, MNDA, SLC11A1, TMEM154, JAML, CD55, FMNL1, IRS2, ANP32A, RGS18, SEC14L1, TUBA4A, PREX1, S100A9, S100A12, SAT1, PXN, CLEC4E, MXD1, STAT3, ACTN1, RTN3, TLE3, MIDN, R3HDM4, S100A8, CCPG1, ARHGEF40, BCL2A1, HYCC2, USP10, IER2, NCF4, H3-3A, HLA-C, CORO1A, HLA-B, SRGN, GCA, ICAM3, EFHD2, MX2, DUSP1, MME, MCL1, IL6R, APOBEC3A, CAP1, ARHGAP9, MMP25, LITAF, CMTM6, CR1, MEGF9, DENND3, LILRB3, BTG2, CFLAR, RNF24, NAMPT, FBXL5, SLC2A3, ACSL1, SELL, AQP9, NCF1, CSF3R, FRAT2, CPD, PTGS2, SMAP2, S1PR4, CDC42SE1, RGS2, VNN2, ITGAX, CEBPD, CMTM2, NADK, GMFG, RGL4, MSRB1, PADI2, SDCBP, NABP1, MYH9, SORL1, TALDO1, MYO1F, NBEAL2, SOD2, ARHGAP26, ABTB1, IFITM1, FLOT2, SLC44A2, FPR1, PTPRC, KLF2, KCNJ15, VSIR, STX3, G0S2, LRG1, LRP10, YPEL3, IVNS1ABP, SLC25A37, NCF2, STAT5B, EVI2B, STEAP4, IFITM2, BASP1, RESF1, CREB5, STK17B, ADGRG3, NUMB, ADAM8, ITM2B, RIPOR2, RNF149
